Paper: PMC8641682
Gene lists read by software from the paper's tables and supplementary files (Rummagene). Names were converted to human gene symbols, whatever the organism studied; row order is not kept.

Column: IPHB_58_1810287.nxml--Target_genes
Caption: calculated by the ΔΔCt method. The sequences for the relevant primers are listed in **Table 1**  Primer sequences used for quantitative real-time PCRMMP-1MMP-2MMP-3p53p21CDK4Cyclin DGAPDH
Genes (5): CDK4, GAPDH, MMP2, MMP3, TCEAL1
